Paper: PMC11973014
Source: Rummagene, which extracts columns of genes from supplementary tables. Genes are given as human symbols even where the study used another organism, and not in the table's order.

Column: CGE-107-485-s004.xlsx-Sheet1-Related_Gene; CGE-107-485-s008.docx-0-Related_Gene
Genes (24): ABTB3, ATP5MC1, COL1A2, COL3A1, COL5A1, CRIM1, ECI2, FBN1, FBN2, KCNIP4, KIF22, KRT18, MAGEC1, MATN1, MBD3L3, MMP1, MMP13, MMP8, PTPRD, SSH2, TGFBR2, THSD7B, TNFAIP8, WWP2

Column: CGE-107-485-s007.xlsx-Sheet1-Related_Gene
Genes (12): ACTA1, MYBPH, MYH1, MYH13, MYH2, MYH3, MYH4, MYH8, MYL1, TNNT3, TPM1, TPM2

Column: CGE-107-485-s002.xlsx-Sheet1-Related_Gene
Genes (5): DSCAM, LITAF, MFN2, SH3TC2, SIPA1L2

Column: CGE-107-485-s008.docx-1-TNFAIP8
Genes (6): MYBPH, MYH3, TNFAIP8, TNNT3, TPM2, WWP2

Column: CGE-107-485-s008.docx-2-TPM1
Genes (16): ACTA1, DSCAM, LITAF, MFN2, MYBPH, MYH1, MYH13, MYH2, MYH4, MYH8, MYL1, SH3TC2, SIPA1L2, TNNT3, TPM1, TPM2
